Source: Rummagene, which extracts columns of genes from supplementary tables. Genes are given as human symbols even where the study used another organism, and not in the table's order.

Genes (298): UQCRB, CYCS, DCN, SERPINH1, TFRC, TSPO, IGFN1, GJB2, TREM2, SCUBE1, FCGR2B, MOB4, GPX3, HCRT, MYL11, OTUD7A, UGP2, COL6A2, NXT1, NR4A1, KCNE2, SCOC, AP1S2, PKIA, SMIM15, C1QB, CD63, ZC2HC1A, LRRC17, PLA2G4E, OGN, HSPB1, FSD1L, GFAP, S100A6, PSMB8, IQSEC2, CYBA, ENO3, ATP6V0E1, MGP, HTR2A, COL1A1, FCGR2A, ZNF616, MYH1, COX7A1, ABI2, KCNAB1, DLGAP3, TMEM176B, TNNC2, LY86, CD14, ITGB2, ATP5MK, S100A8, BGLAP, GDA, PPP1R9B, TMED5, TTR, JCHAIN, CKM, DENND10, GNGT2, RPA3, COL16A1, PMCH, GNG5, TYROBP, SOSTDC1, PAQR6, PURG, UBE2W, KCNH7, ZNF559-ZNF177, ZSCAN25, RGS16, B2M, ASPG, RCN3, CALB2, APOE, BBC3, UBE2D3, C3, RGS7BP, HLA-DQB1, AGT, IER2, MYOC, CD53, ARPP19, TMEM176A, IFITM2, VIM, HLA-DMB, LGALS3BP, HUNK, S100A4, IMMP1L, HLA-A, DACH1, BCL2A1, IFIT1B, S100A13, MID1, MAP3K10, DPT, TNNI2, HBB, CD48, CTSC, TIMP1, HLA-DRB5, KCNJ13, BGN, GADD45B, HMOX1, NAA50, ISG15, TMEM47, HEXA, GLIPR2, NPAS4, IFITM3, CD300C, TAP2, CTSD, IFIT3, TMEM132D, SPTBN4, TNNT1, SH3BGRL, CLIC1, PPP1CB, ANPEP, MB, LGALS3, GPR22, B3GNT2, CCER2, PPP3R1, MS4A6A, MT-ND6, PPIC, S100A9, ACTA1, SERPINA3, FOS, DUSP1, A2M, COL3A1, APOD, GNG10, RBIS, SEMA4C, SPTBN2, RNF138, SCAND1, EIF3J, ST6GAL2, HLA-DQA1, SLC11A1, EMX1, ANO3, PLIN2, HSD3B7, VGLL4, COL1A2, ENPP2, TGFBI, CRABP2, ARC, CACNG8, SSTR1, SLC16A11, EMP3, LAG3, TNFRSF25, PEG10, FBLN1, C1QL2, CTSH, ATP2A1, FAM171A2, MCTP1, CHI3L1, TMEM126A, MYL1, DACT2, SPP1, POSTN, GRM2, DES, EEF1E1, HLA-E, RENBP, NDUFV2, AEBP1, AP3S1, FMOD, JUND, NAA30, ERF, MMP2, MGST1, NEGR1, TCF7L2, SH2D3C, ZNF436, CCN1, LPL, MS4A7, CTSZ, CD74, ASPN, LCN2, JUNB, FXYD1, CST7, AVP, GALNT13, TSPAN2, P2RY12, PRKCD, RNF128, CST3, C1QA, SDF2L1, MMP14, FXYD5, PHYHD1, PDLIM4, EFEMP1, GPX8, PCBD2, STRIP2, CLEC7A, PCOLCE, MLF1, NR2F2, CALML4, PDCD10, SRSF10, NETO2, MED21, CBX3, GTF2A2, SLC17A6, CITED4, LMTK3, ANXA1, SERPINF1, MMP3, GPR88, LUM, C1QTNF4, DGKB, TMEM263, TMEM267, CNN2, CTSS, LYZ, SERPING1, SELENOP, KCNV1, CAPG, MFAP4, SFRP2, TAC1, GABRA2, CD68, KLF2, GPNMB, FCER1G, HCLS1, ANXA2, MPEG1, UNC93B1, TOMM70, RASL11A, PTGES3, TMEM145, RO60, NTS, GOLM2, BTG2, ISLR, CLEC3B, ADRA1D, UBE2V2, TNNT3, C1QC, DSEL, CFP, ARPC1B
Column: NIHMS1653573-supplement-1653573_Supp_Tab5.xlsx-Features_Selected_Dysregulated-Ingenuity_Gene_Symbol
Caption: 10d, and gene expression was measured in injured brain tissue by RNAseq at 20d (**Supplementary Table 5**)

Genes (161): IFITM3, HBB, TNNI2, IFIT3, IFITM2, ATP2A1, TNFRSF25, CTSC, SLC11A1, KLF2, FCGR2B, ARPC1B, LGALS3, HMOX1, A2M, MGP, GLIPR2, HLA-DRB5, CD63, FCER1G, TMEM176B, CD53, APOE, ENO3, DPT, TNNT1, TMEM267, NTS, C3, SDF2L1, COL1A2, SSTR1, CTSS, TMEM176A, CTSH, RENBP, SPP1, BGN, COX7A1, SPTBN2, CAPG, TSPO, HSD3B7, CD14, SERPING1, OGN, CALB2, LRRC17, CNN2, ANXA2, LGALS3BP, HSPB1, MMP3, IFIT1B, NXT1, AVP, TREM2, CYBA, LCN2, SERPINF1, CTSZ, RCN3, MMP2, GJB2, C1QA, AEBP1, B2M, TCF7L2, ANXA1, PMCH, PCOLCE, CST7, CD68, VIM, HEXA, CFP, CTSD, ITGB2, FMOD, S100A4, CLEC3B, SERPINH1, PRKCD, C1QC, TYROBP, CLEC7A, SERPINA3, GFAP, FXYD5, APOD, MB, C1QB, AGT, PSMB8, ISG15, FCGR2A, MS4A7, CD300C, CLIC1, COL1A1, MYL11, HLA-DQB1, MS4A6A, HCRT, MGST1, EMP3, MMP14, CD74, BCL2A1, PHYHD1, FXYD1, CD48, TIMP1, TNNC2, PPIC, DES, POSTN, UNC93B1, LYZ, FBLN1, DCN, TFRC, S100A8, LUM, LAG3, HCLS1, SCUBE1, LY86, GNGT2, PCBD2, PLA2G4E, MYH1, TMEM132D, GPNMB, EFEMP1, TNNT3, TGFBI, MFAP4, MPEG1, HLA-DQA1, ST6GAL2, JCHAIN, ZNF436, ACTA1, HLA-E, ANPEP, ISLR, BGLAP, SLC17A6, COL3A1, HLA-A, ASPN, MYL1, VGLL4, CHI3L1, SFRP2, S100A9, CKM, PLIN2, S100A6, GPX3
Column: NIHMS1653573-supplement-1653573_Supp_Tab5.xlsx-LV_vs_C_Dysregulated_Genes-Ingenuity_Gene_Symbol
Caption: 10d, and gene expression was measured in injured brain tissue by RNAseq at 20d (**Supplementary Table 5**)

Genes (149): IQSEC2, PPP1R9B, SOSTDC1, GRM2, MYL1, BTG2, UBE2W, IGFN1, IMMP1L, LYZ, MAP3K10, B3GNT2, MLF1, ASPN, NETO2, GPR88, SELENOP, IFIT1B, RNF128, LGALS3, OTUD7A, TAC1, ATP5MK, TMED5, MYH1, SEMA4C, UBE2D3, MYL11, DENND10, GADD45B, MED21, HLA-DQB1, KCNE2, CYCS, ERF, NDUFV2, AP1S2, S100A8, CALML4, VGLL4, TNNC2, UQCRB, SCUBE1, CD48, CHI3L1, KCNJ13, NR2F2, RNF138, CCER2, MT-ND6, RBIS, DLGAP3, NTS, LPL, PEG10, COL3A1, CITED4, UGP2, TMEM47, GPX3, FAM171A2, BBC3, GTF2A2, POSTN, MMP3, SPTBN2, NPAS4, NAA50, BGLAP, UBE2V2, NAA30, HCRT, CCN1, TNNT3, LUM, GPX8, TNNI2, IER2, HSD3B7, TMEM263, TTR, SRSF10, PDCD10, SMIM15, SCOC, ATP6V0E1, SPTBN4, S100A9, OGN, SH3BGRL, MOB4, RO60, HUNK, AVP, ANXA1, GNG5, GPNMB, COX7A1, PPP1CB, RPA3, PTGES3, MB, SSTR1, ENPP2, ADRA1D, CD53, GNG10, SFRP2, DES, C3, FOS, TMEM145, JCHAIN, COL1A1, SH2D3C, COL1A2, B2M, ACTA1, EMX1, MS4A6A, HLA-DQA1, JUNB, LRRC17, DUSP1, CBX3, DPT, ZSCAN25, GABRA2, AP3S1, CLEC7A, PMCH, BGN, DCN, TMEM126A, CD74, CACNG8, MMP2, ARC, PURG, ATP2A1, EIF3J, LMTK3, HBB, TIMP1, LCN2, ZNF559-ZNF177, DACT2, EEF1E1, CKM
Column: NIHMS1653573-supplement-1653573_Supp_Tab5.xlsx-LV_vs_US_Dysregulated_Genes-Ingenuity_Gene_Symbol
Caption: 10d, and gene expression was measured in injured brain tissue by RNAseq at 20d (**Supplementary Table 5**)

Genes (122): DGKB, ST6GAL2, C1QTNF4, SERPINA3, GPR88, JUND, HLA-A, BTG2, SCOC, ANO3, EIF3J, HLA-DRB5, CALB2, PAQR6, GALNT13, RGS16, MT-ND6, NEGR1, PSMB8, ASPG, HLA-DMB, COL1A2, ZNF559-ZNF177, CCN1, FOS, SPP1, CRABP2, KLF2, RGS7BP, TMEM47, TYROBP, AGT, TSPO, LGALS3BP, COL1A1, PDLIM4, TCF7L2, ARC, GPNMB, MGP, MYOC, PEG10, CLEC7A, S100A4, TREM2, LYZ, JUNB, S100A6, NETO2, IER2, KCNH7, FSD1L, CYBA, ABI2, STRIP2, ATP6V0E1, EMP3, CD74, GFAP, NR4A1, SLC16A11, MMP14, HLA-DQA1, BBC3, PHYHD1, ARPP19, C1QL2, KCNV1, PRKCD, KCNAB1, DUSP1, TMEM145, COL6A2, TSPAN2, C1QB, ZC2HC1A, VIM, HTR2A, A2M, P2RY12, RCN3, SH3BGRL, LCN2, TNNT1, SCAND1, CST7, S100A13, GPR22, LAG3, CST3, RASL11A, GOLM2, GDA, HLA-DQB1, MID1, C1QA, APOE, ZNF616, DSEL, GPX3, C3, HSPB1, TAP2, TOMM70, DACH1, RENBP, MCTP1, UNC93B1, HCLS1, COL16A1, ENPP2, FMOD, PPP3R1, ISG15, PKIA, PPP1CB, CHI3L1, LGALS3, CAPG, GADD45B, SERPING1, TFRC
Column: NIHMS1653573-supplement-1653573_Supp_Tab5.xlsx-US_vs_C_Dysregulated_Genes-Ingenuity_Gene_Symbol
Caption: 10d, and gene expression was measured in injured brain tissue by RNAseq at 20d (**Supplementary Table 5**)

Genes (58): PMCH, LUM, ANXA1, SPTBN2, ATP2A1, MYL1, COL1A2, SCUBE1, CD53, LGALS3, DPT, GPNMB, ACTA1, MYH1, CHI3L1, MB, BGN, CKM, MS4A6A, HCRT, VGLL4, HBB, NTS, POSTN, DCN, JCHAIN, HSD3B7, GPX3, COX7A1, COL3A1, S100A9, COL1A1, C3, CD48, ASPN, HLA-DQA1, AVP, OGN, CD74, MMP2, CLEC7A, HLA-DQB1, LYZ, LRRC17, TIMP1, TNNT3, B2M, MMP3, TNNI2, S100A8, DES, SSTR1, LCN2, SFRP2, TNNC2, BGLAP, MYL11, IFIT1B
Column: NIHMS1653573-supplement-1653573_Supp_Tab6.xlsx-Concordantly_DysRegGenes_In_LV-Ingenuity_Gene_Symbol
Caption: significantly enriched function that emerged from these networks was linked to fibrosis (Fig. 6D; **Supplementary Table 6**)

Genes (39): DPT, MYH1, DCN, LUM, VGLL4, MB, ACTA1, HLA-DQB1, MYL1, MMP2, COL1A2, CHI3L1, TNNI2, CD53, HSD3B7, LGALS3, B2M, ASPN, COL3A1, JCHAIN, COL1A1, LCN2, TIMP1, C3, SPTBN2, DES, COX7A1, HLA-DQA1, HCRT, ATP2A1, OGN, BGN, POSTN, GPX3, TNNT3, LRRC17, CD74, MYL11, GPNMB
Column: NIHMS1653573-supplement-1653573_Supp_Tab6.xlsx-DysRegGenes_InConnectedNetworks-Ingenuity_Gene_Symbol
Caption: significantly enriched function that emerged from these networks was linked to fibrosis (Fig. 6D; **Supplementary Table 6**)

Paper: PMC7854523
